Source: Rummagene, which extracts columns of genes from supplementary tables. Genes are given as human symbols even where the study used another organism, and not in the table's order.

Genes (9): FUS, LINGO1, HS1BP3, HTRA2, TENM4, SCN4A, SLC1A2, DRD3, SORT1
Column: v1.xml-Table_1-Genes_or_loci_chr_position

Genes (14): GPR151, MYO6, GEMIN5, TGM4, MMP10, MS4A14, PRSS48, ZNF528, DNHD1, FAM228B, PKD1L3, OR5K3, OR6C1, CCDC183
Column: v1.xml-Table_2-Gene

Genes (5): GEMIN5, MMP10, CCDC183, MS4A14, GPR151
Column: v1.xml-Table_3-Gene_name

Paper: PMC7856267
